Source: Rummagene, which extracts columns of genes from supplementary tables. Genes are given as human symbols even where the study used another organism, and not in the table's order.

Genes (787): A1CF, AADACL2, AARD, ABAT, ABCA13, ABCA6, ABCA8, ABCB11, ABCC11, ABCC12, ABCC8, ABCD2, ABCG5, ACAN, ACKR1, ACSBG2, ACSL6, ACSM1, ACSM2A, ACTA2, ACTG2, ADAMTS12, ADAMTS18, ADAMTS2, ADAMTSL1, ADCY2, ADCY8, ADGB, ADGRE1, AFM, AGBL4, AGRP, AGXT2, AIM2, AJAP1, AKNAD1, AKR1C2, AKR1C4, AKR1C8, AKR1D1, ALDH8A1, ALK, ANGPT1, ANKFN1, ANKRD55, ANKS4B, ANKUB1, ANO3, ANOS1, APOBR, APOD, AQP6, ARHGAP15, ARMC3, ART3, ASB15, ASTL, ASTN1, ATP10B, ATP13A4, ATP13A5, ATP1A4, ATP2B2, ATP6V0D2, ATP8A2, AVPR1B, AXDND1, B3GALT5, B3GAT1, BANK1, BATF, BCL2L15, BDNF, BMP3, BMPER, BPIFB1, BRINP2, BRINP3, BSPH1, BTBD16, BTNL3, C10orf53, C12orf42, C13orf42, C1orf167, C2orf78, C6, C8B, C8orf74, CA10, CA6, CABP5, CACNA1B, CACNA1C, CACNA1E, CACNA1I, CACNA1S, CACNA2D4, CADM3, CADPS, CAGE1, CALB2, CALCR, CALN1, CAPN11, CAPN13, CAPN14, CAPN9, CASR, CASS4, CCDC187, CCDC190, CCDC196, CCDC27, CCDC60, CCDC81, CCER1, CCKAR, CCN6, CCND2, CCR4, CCR9, CD163, CD177, CD19, CD1E, CD22, CD226, CD244, CD28, CD300A, CD300E, CD33, CD36, CD53, CD84, CDH10, CDH13, CEACAM3, CES3, CES5A, CETP, CFAP100, CFAP107, CFAP141, CFAP221, CFAP46, CFAP57, CFAP61, CFAP74, CFTR, CHCT1, CHIT1, CHL1, CHRNA4, CHRND, CLDN19, CLDN3, CLEC17A, CLEC18B, CLEC20A, CLEC3A, CLEC5A, CLNK, CLPSL1, CLSTN2, CLVS1, CLXN, CNBD1, CNDP1, CNGA2, CNGA3, CNGB3, CNR1, CNTN4, CNTN5, CNTNAP2, CNTNAP4, COL11A1, COL19A1, COL22A1, COL23A1, COL25A1, COL5A1, COL6A5, COL6A6, COLEC10, COLQ, CORIN, CPA5, CPA6, CPB1, CPN1, CPN2, CPNE4, CPNE6, CR1, CRACR2A, CRP, CSF3R, CSMD1, CSMD2, CSN2, CSRNP3, CTCFL, CTH, CTNNA2, CTNND2, CTRC, CTSG, CUBN, CUX2, CXCR2, CYP11B1, CYP19A1, CYP2A6, CYP2A7, CYP2B6, CYP2C8, CYP3A4, CYP4F12, CYP4F8, CYP4Z1, DAB1, DAO, DAZL, DCDC1, DCDC2C, DCSTAMP, DCT, DDC, DDO, DDX25, DDX43, DEPTOR, DGKG, DHRS2, DIO2, DISP3, DLGAP1, DLGAP2, DMP1, DNAAF11, DNAH3, DNAH6, DNAH8, DNAH9, DOCK2, DPF3, DPP10, DPP6, DRC11L, DSCAM, DSG4, DTHD1, EBF1, EDN2, ELF5, EN1, ENAM, ENPEP, EPHA10, EPPIN, EPS8L3, EPX, ERG, ERICH3, ERICH6, ERICH6B, ERN2, ESRRG, ETV3L, F5, FAM135B, FAM153A, FAM177B, FAM194C, FAM81B, FAT3, FCAMR, FCER1G, FCGBP, FCRL1, FCRL3, FCRL4, FCRL5, FER1L6, FFAR2, FGD5, FHAD1, FLG, FLG2, FMO3, FOXI1, FOXN4, FPR2, FREM1, FRMPD2, FSHR, FUT6, G6PC1, GABBR2, GABRA2, GABRB3, GABRG2, GABRR1, GADD45G, GALNT17, GALNT8, GALNTL5, GC, GDAP1L1, GDF6, GDPD2, GHRHR, GIMAP4, GIMAP6, GIMAP7, GIMAP8, GLP1R, GLP2R, GLRA1, GNGT2, GOLGA6L2, GOLGA6L22, GOLGA6L6, GOLGA6L7, GOLGA8M, GP2, GPIHBP1, GPLD1, GPR83, GREB1, GRIA1, GRIA4, GRID1, GRIK5, GRIN2B, GRIN3A, GRM3, GRM5, GRM8, GSDMA, GSG1L, GUCY1A2, GYPE, GZMA, H1-7, HAO1, HAVCR2, HDC, HHIP, HHLA1, HIF3A, HJV, HLA-DMB, HLA-DPA1, HLA-DQA1, HLA-DRA, HLA-DRB5, HLA-G, HMCN2, HOGA1, HRC, HSD11B1, HSD17B3, HSD3B1, HTR3C, HTR3E, HYDIN, IGFN1, IGLON5, IGSF22, IGSF5, IL13, IL16, IL33R, IL5RA, INSRR, INSYN2B, IQSEC3, ISX, ITGA8, ITGAX, ITIH2, ITK, ITPRID1, IVL, IYD, JPH4, KALRN, KCNG4, KCNH1, KCNH7, KCNIP1, KCNJ15, KCNJ6, KCNK9, KCNMB1, KCNN3, KCNQ3, KCNV2, KEL, KIF6, KIR2DL4, KLHL31, KLHL6, KLK10, KLK12, KLK2, KRT71, KY, L1TD1, LAMA1, LAMC3, LAMP5, LARGE1, LCE6A, LCP2, LCT, LDB3, LDLRAD1, LHX1, LIN28B, LIPK, LMOD3, LONRF2, LOXHD1, LRFN2, LRRC15, LRRC18, LRRC4B, LRRC74B, LY9, LYZL6, LZTS1, MAB21L3, MAP3K19, MARCHF4, MASP1, MAT1A, MBL2, MC2R, MCCD1, MEI1, MGAM, MLIP, MLN, MOBP, MOG, MOS, MPPED2, MPV17L, MRC1, MRGPRX1, MROH2A, MROH2B, MROH7, MS4A10, MS4A18, MSR1, MUC12, MUC19, MUC2, MUC21, MUC22, MUC3A, MUC4, MUC5B, MUC7, MUSK, MYBPC3, MYH13, MYH2, MYH3, MYH4, MYH6, MYO16, MYO18B, MYO3A, MYOCD, MYOM2, MYT1, NAA11, NALF1, NANOGP8, NCKAP1L, NKAIN2, NKAIN3, NKG7, NLRP3, NLRP7, NOS1, NOS2, NPAP1, NPC1L1, NR1H4, NR1I2, NR4A3, NRXN1, NRXN3, NSG2, NTNG2, NTRK3, NUP210L, OLAH, OLFML1, OPN5, OPRM1, OR10K1, OR1J4, OR2B2, OR2B6, OR2M7, OR2V1, OR2W3, OR52E2, OR5BS1, OR9H1, OTOF, OTOG, OTUD7A, OVGP1, PADI4, PADI6, PAH, PAPPA2, PCARE, PCDH15, PCDH18, PCDH8, PCDHB1, PDE10A, PDE6C, PDYN, PDZD9, PEG3, PFKFB1, PGM5, PHF24, PIEZO2, PIK3R6, PIWIL3, PKD1L1, PKD1L2, PKHD1L1, PKNOX2, PLA1A, PLA2G12B, PLA2G2F, PLA2G4E, PLD5, PLPPR5, PLVAP, PLXNA4, PMFBP1, POSTN, PPP1R17, PPP1R42, PPP2R2B, PREX2, PRKCB, PRKG2, PRMT8, PRODH2, PROX2, PRPH2, PRR27, PRUNE2, PSG1, PSG4, PTCH2, PTCHD1, PTH2R, PTPN7, PTPRC, PTPRO, PTPRT, PTPRZ1, PYHIN1, RAB3C, RAG2, RASGEF1C, RASGRP4, RBM20, RBM46, RCSD1, REG1B, RELN, RERGL, RGS2, RGS22, RGS6, RGS7, RGS8, RHBG, RHO, RIPOR2, ROPN1L, RP1L1, RPE65, RPTN, RSPH4A, RSPO4, RUFY4, RUNX1T1, RXFP2, S100A7A, S100G, SAG, SALL1, SAXO1, SCGB2B2, SCML4, SCN10A, SCN11A, SCN1A, SCN4A, SDK1, SEC14L5, SEL1L2, SEMA3G, SERPINA6, SERPINA9, SFRP2, SFTPA1, SGIP1, SH2D4B, SHANK1, SHISA6, SIAH3, SIDT1, SIGLEC1, SIRPG, SLA, SLAMF7, SLC10A6, SLC13A5, SLC14A1, SLC14A2, SLC16A10, SLC17A4, SLC22A1, SLC22A10, SLC22A14, SLC22A8, SLC24A2, SLC26A7, SLC30A8, SLC35F4, SLC36A3, SLC44A4, SLC44A5, SLC46A2, SLC5A11, SLC5A12, SLC5A5, SLC6A1, SLC6A11, SLC6A13, SLC6A17, SLC7A14, SLC7A9, SLC8A3, SLC9A4, SLC9C2, SLCO1A2, SLCO1C1, SLCO2B1, SLFN14, SLIT3, SMCO1, SMCP, SMLR1, SNAP25, SNCB, SNTG1, SNTG2, SNX31, SPAG17, SPARCL1, SPATA31D1, SPATA31F1, SPATA31F3, SPDYE4, SPMIP2, SPOCD1, SPOCK1, SPP2, SPRR2D, SPTA1, ST18, ST6GALNAC3, ST8SIA2, ST8SIA5, STK31, STK32B, STMN2, STMN4, STUM, STXBP5L, SULT1B1, SULT2A1, SV2B, SYN3, SYT3, TAF1L, TAS2R3, TCF21, TDRD12, TDRD9, TG, TGM3, TGM6, THSD7B, TLL2, TM4SF4, TMC2, TMC3, TMEM132B, TMEM145, TMEM178B, TMEM63C, TMEM71, TMPRSS11A, TMPRSS11D, TMPRSS15, TMPRSS4, TMPRSS5, TNFRSF8, TNFSF14, TNFSF4, TNN, TNR, TOMM20L, TPRG1, TRABD2B, TRDN, TREM1, TREML2, TRIM10, TRIM50, TRIM67, TRPC7, TRPM3, TRPM8, TRPV5, TRPV6, TSBP1, TSHR, TSHZ2, TTC23L, TTLL8, TUNAR, TXLNB, TXNDC2, TYROBP, UGT2B4, UGT3A1, UMOD, UNC5CL, USH2A, VHLL, VIL1, VIT, VSTM1, VSX2, VWA3A, VWA3B, VWC2, WDFY4, WDR72, WDR87, WDR93, WSCD1, XIRP1, XKR4, XKR7, ZAP70, ZDHHC22, ZMAT4, ZNF366, ZNF423, ZNF534, ZNF564, ZNF804B, ZP4
Column: 42003_2021_2596_MOESM7_ESM.xlsx-Cultured_downregulated_genes-external_gene_name
Caption: set to compare transcriptome signatures in paired cultured and uncultured cells from HCI002 and HCI0**1**  Supplementary Data 1

Genes (265): A4GALT, ACOT9, ADAM8, AKIP1, ANO6, ANPEP, ANXA2, ANXA8, APOL6, APOO, ARPC1B, ATP1B1, B2M, BAHCC1, BASP1, BCL2A1, BHLHE41, BMAL2, BRI3BP, BST2, C12orf75, C1QTNF1, C1R, C1S, CA8, CALU, CANT1, CAV1, CCL20, CCL5, CCND1, CD44, CD59, CD82, CDC25B, CDC42EP2, CDC50A, CDK6, CDKN1A, CHST15, CHSY1, CKAP4, CLIP4, COL6A1, COL6A2, CP, CSF1, CSF2, CST3, CTHRC1, CTSB, CTSC, CTSD, CTSS, CXCL1, CXCL5, CXCL6, CXCL8, CYBA, CYP1B1, CYP27C1, DDX60, DHRS3, DRAM1, DSE, DSG3, ECE1, EFHD2, EHD2, ELF4, EPDR1, ERO1A, ETS1, EVA1B, FAM114A1, FASN, FBN1, FBXO2, FBXO6, FDCSP, FERMT1, FGD6, FOSL1, FSCN1, FTH1, FURIN, FZD7, FZD9, G0S2, GAS6, GCLM, GFPT2, GJB3, GLS, GNE, GPC4, GRINA, HCK, HES2, HLA-A, HLA-B, HLA-C, HLA-E, HLA-F, HSD3B7, ICAM1, IFITM1, IFITM3, IFNGR1, IGFBP7, IL13RA1, IL1B, IL23A, IL32, IL4I1, IL4R, INHBA, INHBB, IRAK1, IRF7, ITGA3, ITGA5, ITGAV, JAG1, KCNIP3, KLHL5, KRT16, KRT5, KRT6A, KRT6B, LAMB3, LAMC2, LDHA, LGALS3BP, LIMD2, LIMS1, LIPG, LMAN1, LOXL2, LYN, MAN2A1, MAOB, MAP3K5, MAPK11, MARCKS, MCTP1, MICALL2, MID1IP1, MMP7, MOXD1, MPZL1, MSN, MT2A, MVP, MYEOV, NAPG, NCCRP1, NFKB2, NKX3-1, NOTCH3, NR3C1, NRARP, NRIP1, OSMR, P3H2, P3H4, P4HA1, PAPSS2, PARP14, PDGFA, PERP, PHLDA2, PHLDA3, PI3, PKM, PLAU, PLPP1, PLS3, PLSCR1, PLXNA1, PODXL, POMP, PON2, PPP1R14C, PRRX1, PSAP, PSAT1, PSMB8, PSME1, PSME2, PTGES, PTGFRN, PTPN12, PYCARD, RAB27B, RALB, REEP3, RELB, RHBDF2, RHOG, RHOV, RNF19B, ROBO1, RRAD, RRAS, S100A10, S100A11, S100A4, S100A9, SAA1, SAMD9, SAT1, SELENOM, SEMA4B, SERPINB1, SERPINB7, SFN, SH3KBP1, SLC2A6, SLC39A8, SLC75A1, SLC9A7, SLFN5, SLPI, SLX4IP, SNX10, SOX18, SPINT1, SPP1, SPX, SRGN, ST3GAL4, STARD4, STC1, STMN3, TAP1, TAPBP, TFPI, TGFB1, TGFBI, TIMP1, TLNRD1, TMED7, TMEM45A, TMPRSS3, TNFAIP2, TNFAIP6, TNFRSF18, TNFSF10, TNIP1, TNIP2, TRIP10, TSKU, TUBA1C, TYMP, UBE2L6, UBTD1, UCHL1, UGCG, VEGFC, WARS1, WBP2, WNT5A, ZBTB7A, ZNF385A
Column: 42003_2021_2596_MOESM7_ESM.xlsx-Cultured_upregulated_genes-genes
Caption: set to compare transcriptome signatures in paired cultured and uncultured cells from HCI002 and HCI0**1**  Supplementary Data 1

Genes (266): A4GALT, ACOT9, ADAM8, AKIP1, ANO6, ANPEP, ANXA2, ANXA8, APOL6, APOO, ARPC1B, ATP1B1, B2M, BAHCC1, BASP1, BCL2A1, BHLHE41, BMAL2, BRI3BP, BST2, C12orf75, C1QTNF1, C1R, C1S, CA8, CALU, CANT1, CAV1, CCL20, CCL5, CCND1, CD44, CD59, CD82, CDC25B, CDC42EP2, CDC50A, CDK6, CDKN1A, CHST15, CHSY1, CKAP4, CLIP4, COL6A1, COL6A2, CP, CSF1, CSF2, CST3, CTHRC1, CTSB, CTSC, CTSD, CTSS, CXCL1, CXCL5, CXCL6, CXCL8, CYBA, CYP1B1, CYP27C1, DDX60, DHRS3, DRAM1, DSE, DSG3, ECE1, EFHD2, EHD2, ELF4, EPDR1, ERO1A, ETS1, EVA1B, FAM114A1, FASN, FBN1, FBXO2, FBXO6, FDCSP, FERMT1, FGD6, FOSL1, FSCN1, FTH1, FURIN, FZD7, FZD9, G0S2, GAS6, GCLM, GFPT2, GJB3, GLS, GNE, GPC4, GRINA, HCK, HES2, HLA-A, HLA-B, HLA-C, HLA-E, HLA-F, HSD3B7, ICAM1, IFITM1, IFITM3, IFNGR1, IGFBP7, IL13RA1, IL1B, IL23A, IL32, IL4I1, IL4R, INHBA, INHBB, IRAK1, IRF7, ITGA3, ITGA5, ITGAV, JAG1, KCNIP3, KLHL5, KRT16, KRT5, KRT6A, KRT6B, LAMB3, LAMC2, LDHA, LGALS3BP, LIMD2, LIMS1, LIPG, LMAN1, LOXL2, LYN, MAN2A1, MAOB, MAP3K5, MAPK11, MARCKS, MCTP1, MICALL2, MID1IP1, MMP7, MOXD1, MPZL1, MSN, MT2A, MVP, MYEOV, NAPG, NCCRP1, NFKB2, NKX3-1, NOTCH3, NR3C1, NRARP, NRIP1, OSMR, P3H2, P3H4, P4HA1, PAPSS2, PARP14, PDGFA, PERP, PHLDA2, PHLDA3, PI3, PKM, PLAU, PLPP1, PLS3, PLSCR1, PLXNA1, PODXL, POMP, PON2, PPP1R14C, PRRX1, PSAP, PSAT1, PSMB8, PSME1, PSME2, PTGES, PTGFRN, PTPN12, PYCARD, RAB27B, RALB, REEP3, RELB, RHBDF2, RHOG, RHOV, RNF19B, ROBO1, RRAD, RRAS, S100A10, S100A11, S100A4, S100A9, SAA1, SAMD9, SAT1, SELENOM, SEMA4B, SERPINB1, SERPINB7, SFN, SH3KBP1, SLC2A6, SLC39A8, SLC75A1, SLC9A7, SLFN5, SLPI, SLX4IP, SNX10, SOD2, SOX18, SPINT1, SPP1, SPX, SRGN, ST3GAL4, STARD4, STC1, STMN3, TAP1, TAPBP, TFPI, TGFB1, TGFBI, TIMP1, TLNRD1, TMED7, TMEM45A, TMPRSS3, TNFAIP2, TNFAIP6, TNFRSF18, TNFSF10, TNIP1, TNIP2, TRIP10, TSKU, TUBA1C, TYMP, UBE2L6, UBTD1, UCHL1, UGCG, VEGFC, WARS1, WBP2, WNT5A, ZBTB7A, ZNF385A
Column: 42003_2021_2596_MOESM7_ESM.xlsx-Cultured_upregulated_genes-external_gene_name
Caption: set to compare transcriptome signatures in paired cultured and uncultured cells from HCI002 and HCI0**1**  Supplementary Data 1

Paper: PMC8571269 (part 2 of 2)
